Paper: PMC7223242
Gene lists read by software from the paper's tables and supplementary files (Rummagene). Names were converted to human gene symbols, whatever the organism studied; row order is not kept.

Column: 13346_2020_733_MOESM1_ESM.doc-0-S_No
Caption: formulations with varying concentration of selected components, viz. Compritol® 888 ATO, P 90H, P **1**  (DOC 2320 kb)
Genes (11): ATP5PF F10 F11 F12 F2 F3 F5 F7 F8 F9 MAMLD1
